Paper: PMC11283412
Source: Rummagene, which extracts columns of genes from supplementary tables. Genes are given as human symbols even where the study used another organism, and not in the table's order.

Column: 11033_2024_Article_9803.nxml-Table_1-Gene_name
Genes (73): ACIN1, ADD1, ALCAM, ANO6, ATR, AVEN, BCAP29, BCL10, BCLAF1, CALD1, CALU, CASP3, CASP7, CAT, CAV1, CD46, CDH2, CDK2, CIAPIN1, COL5A1, DIDO1, DPP8, ECE1, EDF1, EFNB1, FAS, FLOT1, FSTL1, GOT1, GOT2, GSTO1, GSTP1, HAGH, HYAL2, ICAM2, IFI16, IGBP1, IL18, ILF2, ILK, IRF2BP1, LRRFIP1, LTBP4, MCAM, MT2A, MXRA7, PCDHA3, PDCD5, PEAR1, PECAM1, PHB1, PHB2, PON2, PRDX3, PRDX5, PRDX6, PXN, PYCARD, SERPINH1, SOD1, TGFB1I1, TNFRSF10A, TRIP10, TXNL1, TXNRD1, TXNRD2, UBE2C, UBQLN1, URM1, USP3, VIM, YAP1, ZYX
